Paper: PMC7422600
Source: Rummagene, which extracts columns of genes from supplementary tables. Genes are given as human symbols even where the study used another organism, and not in the table's order.

Column: 12964_2020_572_MOESM11_ESM.docx-0-Gene
Caption: primers and 1 μg of cDNA sample. Human primer sequences are described in Table **S1**  Additional file 10: Table S1. Sequences of primers used for RT-PCR and real-time PCR
Genes (7): ACTB, BNIP3, GRIN1, GRIN2A, GRIN2B, GRIN2D, PINK1

Column: 12964_2020_572_MOESM13_ESM.docx-0-Gene
Caption: Additional file 12: Table S3. Information numbers of genes and proteins
Genes (7): BNIP3, BNIP3L, GRIN1, GRIN2A, GRIN2B, GRIN2D, PINK1

Column: 12964_2020_572_MOESM13_ESM.docx-0-Protein_name
Caption: Additional file 12: Table S3. Information numbers of genes and proteins
Genes (10): BNIP3, BNIP3L, CALM3, CREB1, GRIN2B, MAP1LC3A, MAPK8, NLRP3, PINK1, TOMM20
